Paper: PMC9634000 (part 2 of 6)
Gene lists read by software from the paper's tables and supplementary files (Rummagene). Names were converted to human gene symbols, whatever the organism studied; row order is not kept.

Column: Table_1.xlsx-S2-Unnamed_25
Caption: low-risk group ( Figure 6H ). Detailed results of GSVA were listed in the **Data Files S8**  Results of GSVA for high and low-risk groups  Click here for additional data file
Genes (85): CD4, AHNAK, RGS5, FPR3, CCL3L1, PVRIG, IL21R, IL2RG, RNF141, HRAS, TNFRSF10A, HHEX, ITM2A, EDNRB, IFI44L, CCR7, TLR2, PTPN7, RASAL3, RTKN2, FRAT2, TCF7L2, PTPRB, IL21, CD28, FCGR2B, KLRG1, TTC13, SYT1, IFIH1, IGSF6, PILRA, IGF2, PLSCR1, CIITA, LYZ, RNF125, CLEC10A, AVPR2, ILDR1, IRF8, CD207, VAV1, DCAF12, INHBB, BMP5, GPT2, MNDA, GZMB, DGKA, FSTL1, RPL18A, FCRL6, QPCT, NQO2, BTN2A2, KLRK1, CXCR6, HLA-DPA1, DBNL, RIPOR2, TRIM26, HLA-DRB3, CDKN1C, HLA-E, TOMM34, IL34, IL2RA, CLEC9A, PAK3, MGAM, HBB, OASL, OSBP2, PRAME, ARHGAP1, HCK, CCL1, CENPF, HLA-DRA, CTSB, FCGR2A, CCL4, HLA-C, CCL11

Column: Table_1.xlsx-S2-Unnamed_26
Caption: low-risk group ( Figure 6H ). Detailed results of GSVA were listed in the **Data Files S8**  Results of GSVA for high and low-risk groups  Click here for additional data file
Genes (85): IFIT1, LY9, P2RY13, IL22RA1, SAMSN1, EAF2, TRPS1, UBE2L6, SLC25A37, VAV2, IVNS1ABP, SLC15A3, PSTPIP1, BMP6, IL7R, PDPN, LIMA1, AQP1, CYTIP, LRRC32, ROBO4, AIF1, CD5, DEFB1, CCR2, HLA-DQB1, PNOC, CD209, COL3A1, KRAS, TPD52, PTPRC, KANK2, DUSP2, NCKAP1L, PDAP1, MYB, IL22, MOB3A, CHST15, HLA-DMA, CPAP, RNASE2, CENPL, CLEC17A, HADHB, BMPR1A, HLA-DMB, PGGHG, GZMK, MAP4K1, CYP4F3, LAT, PLXDC2, DDX60, HHEX, VSIG4, PDSS1, RPL19, PIK3IP1, ITK, CD37, CD300E, MICOS10, CD74, IL26, GPR183, C5orf15, PAK4, C2CD4B, MS4A2, SYNE2, HDC, INHBC, PHRF1, TBX21, ARRB2, FPR1, HLA-DRB4, MNDA, CST7, CTSS, IL12A, IRF1, CTSW

Column: Table_1.xlsx-S2-Unnamed_27
Caption: low-risk group ( Figure 6H ). Detailed results of GSVA were listed in the **Data Files S8**  Results of GSVA for high and low-risk groups  Click here for additional data file
Genes (83): IL2RG, HLA-DQA1, IFI44L, NAMPT, MUC4, CNPY3, CD37, CYBB, SPOCK2, CCL3L3, PROK2, PRAM1, IL10RA, IL23A, WDR11, CCL22, EBF1, BMPR1B, FCER1G, PAK6, GZMM, SELL, UPP1, GNG7, MLST8, TREM1, STAMBPL1, IFIT2, LILRB2, PTPN22, SFXN3, DNAJC12, NRAS, MNDA, FPR2, SIGLEC14, CLEC4A, ATP2A1, BIRC3, PRKCB, MS4A1, CEP55, IFNG, CD3G, SIGLEC7, PTGDR2, HLA-DRB5, CLC, ELF4, PTPRCAP, CHEK1, BMP7, TNS3, CCL8, HLA-DMB, COX17, CD247, C7, RAC1, GLS2, RPL21, LAG3, KLRF1, CST7, IRF1, IFIH1, ITGA4, SAMD9, IL22RA2, CAVIN2, HMGA1, CDH6, DOCK10, BACH2, MMP9, FRMD4A, TRAK2, KIF4A, STAT4, MS4A3, CD69, INHBE, CD27

Column: Table_1.xlsx-S2-Unnamed_28
Caption: low-risk group ( Figure 6H ). Detailed results of GSVA were listed in the **Data Files S8**  Results of GSVA for high and low-risk groups  Click here for additional data file
Genes (81): NCF4, ADAR, LEFTY1, LEF1, LCK, LILRB5, FCRL2, WNT2B, NPL, NCOR2, BMP8A, ELANE, F11R, SPCS3, IL24, GZMK, RNF213, RTP4, FPR2, ITK, ABHD3, B2M, ABTB1, TRAK1, TRIB2, DOCK2, PSAP, CKLF, RNASE6, IGH, FOS, BCL11B, PVRIG, TLR2, TYROBP, KLHL7, IFI16, CD86, BMPR2, SHANK3, ACP5, SELL, PLEK, HPCAL1, PAK5, IL23R, SSU72, TOP6BL, RPL22, B3GAT1, HLA-DOA, TBX21, TSPAN7, ITGB4, CYTH4, IFNG, TFEC, IL18RAP, IFIT3, EGR2, CKS1B, ADCY4, RAC2, RAD54B, TCF7, P2RX5, PABPC1, ALOX15, CCL4, FGF9, RAB2B, LAT, PRF1, CHST15, PTPRCAP, TMPRSS3, TNFRSF18, SPOCK2, BCCIP, P2RY13, IFI44L

Column: Table_1.xlsx-S2-Unnamed_29
Caption: low-risk group ( Figure 6H ). Detailed results of GSVA were listed in the **Data Files S8**  Results of GSVA for high and low-risk groups  Click here for additional data file
Genes (81): BCL11B, LCK, RPL23, LEFTY2, PYCARD, RHOA, JAM2, FZR1, DPEP2, TNFRSF17, ST6GALNAC4, PAX5, SLAMF1, KDM4C, ATF4, IFIT5, SLAMF8, IFIT3, LAPTM5, DPYD, AIF1, KLRB1, ITGB2, MAPKAPK5, C1QA, SKAP1, CCL8, ACVRL1, ADAM9, IL2RG, FCRL2, SHE, IL25, LAT, PLCB2, CD19, LTC4S, OSBPL1A, TPR, PLA2G7, GZMA, CD180, SPEG, DGKA, CIITA, PNOC, GBP4, GPR17, JUN, IL1B, UBD, PLA2G2D, BMP8B, BMP2K, ASPM, C1orf54, IL27RA, RETNLB, DEPDC1, DEFB103B, INPP5D, RAC3, NAA16, BCL2A1, HLA-DOB, XAF1, CCL4L1, PTPRCAP, DOCK8, RIPOR2, SLAMF9, SIGLEC9, CD1D, CLCN6, PBXIP1, PADI2, TST, CXCL11, BRD8, PLG, WNT5B

Column: Table_1.xlsx-S2-Unnamed_30
Caption: low-risk group ( Figure 6H ). Detailed results of GSVA were listed in the **Data Files S8**  Results of GSVA for high and low-risk groups  Click here for additional data file
Genes (82): RPL23A, PIK3R5, FBXO5, NCR3, CD300LB, PTPRCAP, DUSP2, CD6, MMP25, TBC1D10C, MARCO, TNFRSF17, SYNGR2, GPR171, TNFAIP6, ELMOD3, APOBEC3A, C3AR1, RHOG, SORL1, CTSW, PDCD1, IL4R, ADGRE2, PAK1, NMI, APLNR, HLA-DPA1, RPL35, ITGB2, MDH1, IFI44, IL13RA2, AOAH, BLK, TPP1, ACVR2B, CLEC4C, BTC, TNFRSF4, DSP, YBX2, DEPDC1B, ATP8B4, CCL4L2, IL26, IL15, CLIC2, DEFA3, DEFA4, SP140, SDCBP, CLEC4A, CD74, PNOC, IGSF6, MMP12, CD68, CARD11, TEK, TMED8, CD37, DLL4, CCL17, PHC2, LCK, NODAL, CAV1, IFITM1, GPR32, DPEP2, PLAC8, SIRPA, HLA-DRA, KRT80, RGS8, C5AR1, APOBEC3G, IFNLR1, IL7R, PVRIG, CDC42

Column: Table_1.xlsx-S2-Unnamed_31
Caption: low-risk group ( Figure 6H ). Detailed results of GSVA were listed in the **Data Files S8**  Results of GSVA for high and low-risk groups  Click here for additional data file
Genes (77): SERPINA1, HSPG2, TREML4, CCR5, AQP9, ATAD2, MYDGF, SPIB, TLR7, RNASE2, HSPA1L, PHF21A, C5AR1, CLEC1A, PPP3CA, TBXAS1, IRF8, CNTNAP1, IL2RB, TMSB4X, IRF7, HLA-DPB1, ZNF532, LGALS2, CD209, IFITM1, HCK, ATP6V0B, PBXIP1, P2RX5, FCER1G, TPM3, C5AR2, LCORL, CTSC, MX1, RPL24, EVI2A, CXCR6, CHST12, FCER1A, TM4SF18, IL2RA, BCL11B, CRTAM, NKG7, TGFB1, IGSF6, GNG11, BDH1, PIK3CG, CCL5, DEFA1, IRAG2, CKAP2, POU2F2, MAP2K1, RPL31, JCHAIN, CD4, TIE1, SOCS3, BCL10, CD19, CD2, IL18RAP, IL27, SNRPC, ITK, GPR33, C1QA, CDHR1, IL7R, IDO1, DLGAP5, CD300LF, PVRIG

Column: Table_1.xlsx-S2-Unnamed_32
Caption: low-risk group ( Figure 6H ). Detailed results of GSVA were listed in the **Data Files S8**  Results of GSVA for high and low-risk groups  Click here for additional data file
Genes (79): RACGAP1, EVI2B, KLRD1, HLA-DQA1, CCR2, MAP2K2, PTGDR2, KIR2DS4, LAIR2, TNFSF13B, LEF1, IL2RB, TGFB2, PPP3CB, IFITM3, PTGER2, FCGR1A, CXCL10, RIPOR2, LST1, BST2, CALCR, MALT1, FMNL1, C3, GNG11, SNPH, CD300A, FURIN, TMSB10, VEPH1, CXCR5, DONSON, CD1C, CD244, GASK1B, COPS6, GPR65, ZFP36L2, C3AR1, RPS24, CLEC2D, PDCD1LG2, IFI6, CYRIA, MYL6B, SPOCK2, MSRB1, PLXNC1, TREML1, FLT3LG, INHBA, IRF9, CXCR3, S1PR4, PARVG, ARHGAP1, CD38, CCL7, ISG15, PLK4, ACOT8, CD3G, CCR7, STAT1, IFNL2, SLC7A7, IL18R1, PVRIG, IRAG2, RGS1, UBASH3A, TRIM56, TLR10, RPL27, FLVCR2, LDB2, MAP4K1, CD247

Column: Table_1.xlsx-S2-Unnamed_33
Caption: low-risk group ( Figure 6H ). Detailed results of GSVA were listed in the **Data Files S8**  Results of GSVA for high and low-risk groups  Click here for additional data file
Genes (73): TGFBI, APOBEC3A, DTL, CCL8, BST2, DEFA6, CCL3L3, FIS1, BNIP3, TGFB3, LTA, MAPK1, P2RX1, IFNL3, PREX1, CXCL11, CNRIP1, MRPL27, CDH5, VWF, DGKH, GPSM2, NUTF2, NME8, FLI1, IL2RG, SIRPG, FFAR2, IRF1, KRT6A, CD96, LTB, MAP4K1, HLA-DQA2, TRIM21, RPL27A, RGS16, TREM2, RAET1E, ISG15, CD300A, MEF2C, CD38, CHUK, DCLRE1C, TFEB, AIM2, PLA2G7, C5AR2, LY9, TTC38, CLIC2, ITGB5, CALCRL, SLFN5, CTLA4, CORO1C, CALHM6, SNX22, VPREB3, GPR183, NPIPB15, CREB3L4, KLRG1, ISG20, PPP3CC, GIMAP7, C5, HLA-DQA1, IL18R1, TNFSF10, NCKAP1L, DGKA

Column: Table_1.xlsx-S2-Unnamed_34
Caption: low-risk group ( Figure 6H ). Detailed results of GSVA were listed in the **Data Files S8**  Results of GSVA for high and low-risk groups  Click here for additional data file
Genes (69): ZFP36L2, E2F8, USP18, RASSF2, LTA, IL2RB, ASAH1, TRAT1, FCMR, IL2RG, MICA, CCL5, DST, CCDC88A, IKBKB, STAP1, CD160, INPPL1, IL31RA, COTL1, RYR1, LSM4, RPL28, IGFBP5, HLA-DQB1, SLCO3A1, KRT6B, RALB, FCER1A, ADGRE2, CMA1, CXCL10, HHEX, CD8A, CKLF, SAMSN1, LAMP3, IL7R, MAPK3, DONSON, TEAD2, CFAP90, NCF2, CD69, ABCA8, MNDA, ZNF423, PSME2, CSF3R, ISG20, FCGR2A, FLI1, DEFA5, PRAME, TNFRSF21, THEMIS2, CD3G, IFNL1, PDK1, NCF4, CCL4, SMCO4, SIK1, ATP5F1B, SERPINE1, LRIG1, CALCA, CCL14, SH2D1A

Column: Table_1.xlsx-S2-Unnamed_35
Caption: low-risk group ( Figure 6H ). Detailed results of GSVA were listed in the **Data Files S8**  Results of GSVA for high and low-risk groups  Click here for additional data file
Genes (71): FCGR3B, NFKBIE, FAM162A, CCR1, ICOS, BCL2A1, SLCO3A1, ELK4, IRF8, CD6, COX17, GBP1, IFIT1, ITK, HMMR, RPL29, CHST7, TNFRSF1B, IL7R, KRT34, HLA-DRA, NCOR2, CD160, DPEP2, TRIM45, FYB1, ARHGDIA, PPP3R1, VPREB3, CRTC3, ATP8B4, PSME1, CD96, HDGFL2, MEOX1, PLAAT4, BTK, CD3E, RNF149, IL3RA, TCL1A, SELE, GNLY, TRIB2, IL3, FCGR2B, NPIPB15, TIMP2, RASGRP2, LAP3, PLAC8, TNF, HCLS1, ECT2, LYZ, CALCB, IKBKG, GAGE2A, MYO1F, GIMAP8, CXCL9, ADA2, CXCR2, IL2RA, SMS, ATP6V0C, DEFA4, TNFRSF10C, LTB, ATP5MG, CMA1

Column: Table_1.xlsx-S2-Unnamed_36
Caption: low-risk group ( Figure 6H ). Detailed results of GSVA were listed in the **Data Files S8**  Results of GSVA for high and low-risk groups  Click here for additional data file
Genes (70): LCN2, PDGFD, EZH2, EXT2, LCK, CD300A, CD4, HLA-DRB1, CAMP, CD22, SYNM, FGL2, CCL4, CD96, TLR10, SLC31A2, FPR2, VWF, MX1, TNFRSF4, FPR3, IL7R, SH2D1A, CRTAP, CTSG, SLC15A3, NFKB1, TNFAIP6, CCR10, NCF4, IL1A, S100A8, RPL3, BTN1A1, PPP3R2, UBASH3A, BIRC5, CD163, TPP1, FYN, CD5, RIPOR2, LRP1, SELP, IL31, AFF3, TAP1, CSF2, CCL19, IRF7, KIRREL3, OAS2, GPR65, SLC39A8, EBNA1BP2, DPP4, CD8B, ITGB2, TNFRSF13B, TCF4, HHEX, METTL21A, LTB4R, BBC3, BIRC3, AIF1, JUP, MS4A6A, IL4R, LAG3

Column: Table_1.xlsx-S2-Unnamed_37
Caption: low-risk group ( Figure 6H ). Detailed results of GSVA were listed in the **Data Files S8**  Results of GSVA for high and low-risk groups  Click here for additional data file
Genes (70): ST8SIA1, TOGARAM2, SERPING1, LAX1, IL5RA, ARRB2, RUMY3, CHI3L1, IGFBP2, GZMM, KLRG1, VCAN, LY86, S100A9, RPL30, RIPOR2, MPEG1, CD48, CLEC2D, SLC35D2, LTB4R2, CHP2, GIMAP6, RELA, EGR1, AQP9, CCL2, GZMK, STAC, KCNA3, CLDN5, VDAC1, TBC1D1, CD80, CD37, GAB3, IL32, IFI6, IFNG, CD53, NFATC2IP, KIF11, CX3CL1, SAMSN1, ITGA9, ARHGAP22, IL4R, PSMB9, TNFAIP3, VPREB3, TRA, EGR2, PSMB10, HLA-DRB3, CCR7, IL3, PTGER2, SLC19A1, CSF1, ZBP1, LCK, LAMA3, CCR3, GPNMB, MX2, CAT, EAF2, ADRB2, LCN1, ALOX5

Column: Table_1.xlsx-S2-Unnamed_38
Caption: low-risk group ( Figure 6H ). Detailed results of GSVA were listed in the **Data Files S8**  Results of GSVA for high and low-risk groups  Click here for additional data file
Genes (65): SPOCK2, CD68, KIR2DS1, CST3, PARP14, SKAP1, P2RX5, EDNRB, FANCI, CCR4, GPR18, SP140, CXCL9, TRAT1, CD37, COLEC10, GIMAP4, PSMD14, SLC25A37, DGKA, ALOX5, LAT, FCRL2, ZNF598, SYPL1, KCNE3, HLA-DRB4, RPL32, GIMAP2, HK3, IRF8, LAMC2, IL33, CTNNA1, NFAT5, CD3G, IL21R, SH2D1A, CCK, ADGRE1, IL6R, APBA2, NPL, RPL31, TSLP, LMNB1, OAS2, CD48, LST1, ERG, CASP8, LCK, LYN, NFKBIA, C1QA, CD3E, TNFRSF1A, CXCL1, CTPS1, CDA, FCGR2B, AQP9, PLAUR, TNFAIP2, MNDA

Column: Table_1.xlsx-S2-Unnamed_39
Caption: low-risk group ( Figure 6H ). Detailed results of GSVA were listed in the **Data Files S8**  Results of GSVA for high and low-risk groups  Click here for additional data file
Genes (64): CXCL10, CXCL9, BCL11B, CTSF, LY86, NFKBIB, TPP2, TRAF1, TRAT1, RPL32, CD3D, MERTK, TBC1D1, NFATC1, HLA-DRB5, GZMK, NPL, FBXO5, KIR2DS3, ADGRL4, CHI3L1, LRRC17, CCR5, GIMAP4, TNFAIP6, CD7, SEMA4D, MAD2L1, IL34, SPOCK2, CTNS, HHEX, SLIT2, SRGN, PHLDA1, LST1, HSPB6, PLXNA1, LTBP2, ADRB2, CLIC2, CCL20, MMP9, MYCBP, C1QA, STAT4, IL7R, LAT, CEACAM8, RTN3, ZAP70, C1QB, OAS3, PDCD1, BPI, SYNGR2, KLRK1, BRAF, P2RY10, GPR183, IRGM, TMSB4Y, CD3E, CCL1

Column: Table_1.xlsx-S2-Unnamed_40
Caption: low-risk group ( Figure 6H ). Detailed results of GSVA were listed in the **Data Files S8**  Results of GSVA for high and low-risk groups  Click here for additional data file
Genes (65): ADRB2, C1R, ADGRF5, HRH1, JAK3, TMSB4X, PLAC8, DOC2B, SSH2, IFI30, PTPRCAP, RASSF4, APOBEC3G, LUM, ADGRE1, NFKBIE, RASL11B, NFATC2, FASLG, FOXM1, CSF2, PLXNA2, HLA-E, STAT2, GPR18, TRAT1, CXCL11, LTC4S, HSPA6, CD84, BCL11B, IL18RAP, SYK, PECAM1, S100A9, PPP3CA, CCR6, KYNU, NKG7, MMP14, SMURF2, CD180, CD27, SEM1, CD109, CTSF, ANKH, FGL2, MLLT3, CXCL3, ZAP70, RPL34, IL4, IRF8, MCM4, CD3D, CCL11, GIMAP5, OASL, PIK3IP1, KIR2DS4, CXCR5, LRRC25, PTGER2, OAZ1

Column: Table_1.xlsx-S2-Unnamed_41
Caption: low-risk group ( Figure 6H ). Detailed results of GSVA were listed in the **Data Files S8**  Results of GSVA for high and low-risk groups  Click here for additional data file
Genes (67): IL5, IL1B, TMPRSS13, SWAP70, LSM3, NEO1, BTG1, IL4R, IL2RB, S100A8, RPL35, SMPD3, PLXNA3, ISM2, CXCL12, HLA-F, GYPB, UBASH3A, PVRIG, ACP5, TRAT1, EGR2, CD86, QPCT, NFATC3, ZFP36L2, CCR7, MSMB, SELPLG, CDO1, ENC1, CD244, GPR65, CYP27A1, GIMAP6, CD37, MCM5, STAT3, PARP12, PTPRCAP, GINS1, CD81, GZMA, IGSF6, ANKRD55, ADGRA2, ICA1, CCL13, SKAP1, KIR2DS5, AIF1, ITK, C1S, PARP10, CCL4, HMGCL, CD53, CD27, TREM1, TRIO, CXCR2, GNG11, LILRB4, EAF2, PCSK5, P2RX5, HCLS1

Column: Table_1.xlsx-S2-Unnamed_42
Caption: low-risk group ( Figure 6H ). Detailed results of GSVA were listed in the **Data Files S8**  Results of GSVA for high and low-risk groups  Click here for additional data file
Genes (63): IRF4, TMEM9B, IRAG2, LILRB2, CXCL13, DCK, LILRA2, CD3G, SUN2, SP100, CHST15, RPL35A, CD69, DCD, CCL18, ATXN2L, CCL14, RBBP4, BCL11B, BIRC3, USP47, POU2AF1, PLXNA4, CCR5, ITGAM, MKI67, CD86, LY9, F3, PARP12, SKAP1, NFATC4, STAP1, HLA-G, SH2D1A, IFI30, MT-ND4, C2, LST1, OSM, PLAC8, GINS2, TRIB2, CRTC2, SATB1, CD247, GIMAP7, IL9R, CD96, STAT5B, RGS13, CCR8, NCR2, ARHGAP25, EFNA5, CD19, LAT, IL6, SELL, CFD, CHI3L1, AIM2, SIGLEC1

Column: Table_1.xlsx-S2-Unnamed_43
Caption: low-risk group ( Figure 6H ). Detailed results of GSVA were listed in the **Data Files S8**  Results of GSVA for high and low-risk groups  Click here for additional data file
Genes (62): SOS1, NODAL, GMNN, PLA1A, B3GALNT1, SLC15A3, LILRB1, LAT, IL7R, CR2, CHI3L1, ITGAX, GFI1, MMP1, CXCL14, ADAM28, DCLRE1B, STX7, CNPY4, IRF8, POU2AF1, CD37, C3, GMFG, CD2, C1QTNF3, IL2RB, THBD, HFE, LIME1, SERPINB6, RGS13, RHOF, ADRB2, APOBEC3G, PMAIP1, ITGB3, IL6ST, TMEM37, SH2D1A, CCR9, PLXNB1, CTSL, ACAP1, LCK, C1orf54, TCF7, TYROBP, PARP14, RPL36A, CMA1, SKAP1, LCN6, S100A8, APOBEC3A, SSPN, SIRPG, CD7, ACKR1, IL2RG, VIPR1, GBP1

Column: Table_1.xlsx-S2-Unnamed_44
Caption: low-risk group ( Figure 6H ). Detailed results of GSVA were listed in the **Data Files S8**  Results of GSVA for high and low-risk groups  Click here for additional data file
Genes (64): LCP2, TMEM273, CFP, EVI2A, EVI2B, TPI1, BATF2, MMP9, PIK3IP1, TLR2, RGS1, LCK, LAPTM5, HJURP, SLAMF1, SOS2, C3AR1, S100A10, GPR171, PARP9, CXCL16, NCF2, RIPOR2, FCN1, CD40, CCL15, EPHB3, MYBL1, ATG4A, IL11RA, ITGB2, LAX1, CRTAM, TNFSF14, ICOS, TRIB2, OGN, S100A12, C9orf78, STRBP, CLEC2D, PLA2G7, ADGRE1, LHFPL6, RPL37, CD6, CCR7, CCL5, RASSF4, PASK, BIRC3, KLRG1, PLXNB2, BRIP1, DHFR, RUNX2, PIK3R5, HAL, CD2, IL7, BST1, MR1, FCGR2C, TEAD4

Column: Table_1.xlsx-S2-Unnamed_45
Caption: low-risk group ( Figure 6H ). Detailed results of GSVA were listed in the **Data Files S8**  Results of GSVA for high and low-risk groups  Click here for additional data file
Genes (59): ADRA2C, CCRL2, FMNL1, CXCL8, CCL16, IL1B, PHF11, TLR8, GZMM, HSPA1A, FCGR2B, PCDH8, BANK1, MYBL2, TNFRSF1B, SH2D1A, ST3GAL6, ZEB2, PLPP1, RUNX2, HTN3, GPR18, FCGR3A, STAT6, LAIR1, PTGDR, CD7, BACH1, SP140, PLXNB3, RPL37A, CD96, S100A12, CD48, HRAS, C5AR1, ACP5, HNRNPA2B1, ARHGAP15, TLR4, SRP9, CXCL17, DUSP2, PIK3R1, C16orf54, GALT, NMI, SLAMF8, C11orf24, CD44, LAPTM5, CD69, PRF1, IL4R, ALOX5, PACC1, EIPR1, QPCT, HMGB3

Column: Table_1.xlsx-S2-Unnamed_46
Caption: low-risk group ( Figure 6H ). Detailed results of GSVA were listed in the **Data Files S8**  Results of GSVA for high and low-risk groups  Click here for additional data file
Genes (57): CAPN2, PSMB9, DUSP2, COL8A2, LCN8, HESX1, SLFN13, CCL4, CYTIP, KRAS, PRKCE, PLXNC1, IL9, TLR2, IL12B, TMEM154, SLA, GZMK, RPL38, CXCR4, BTLA, GFPT2, LAPTM5, ITGA6, ISG15, IGFBP4, DCK, STAP1, CXCL2, FCGR2B, CD27, PDGFRL, IL4R, RTKN2, LAIR1, MXD1, CSF2, RNASE6, SLC7A7, FCGR3B, PIK3R2, HMMR, PTPN7, BACH2, CCL17, GPR18, CD40, MAP4K1, MNDA, ADGRE3, HSPA1B, TMEM106A, CAMP, NEK2, SIRPG, NFE2, PML

Column: Table_1.xlsx-S2-Unnamed_47
Caption: low-risk group ( Figure 6H ). Detailed results of GSVA were listed in the **Data Files S8**  Results of GSVA for high and low-risk groups  Click here for additional data file
Genes (53): HCST, BLK, TXLNA, CCL18, CXCL3, LCP1, IRF8, PCLAF, CEACAM5, PTGER2, PLXND1, NUSAP1, KLHL6, CD7, PIK3R3, GPR18, PSMB9, RPL39, NFE2, CCR5, STAG3, RASGRP2, HSPA1L, TMCC3, LILRB4, ACAP1, RORA, DNM1, CMKLR1, TXK, TNFRSF1A, GZMA, RALGPS2, CD96, PTPN7, ALKBH7, QPCT, CD1B, GZMK, CD300A, FOXP3, CASP1, ADAMDEC1, PER1, CYP27B1, SOCS1, BST2, NRAS, OLAH, PRF1, ALOX5AP, LCP2, KLRG1

Column: Table_1.xlsx-S2-Unnamed_48
Caption: low-risk group ( Figure 6H ). Detailed results of GSVA were listed in the **Data Files S8**  Results of GSVA for high and low-risk groups  Click here for additional data file
Genes (54): PTAFR, CD33, CD70, ITGB2, PYHIN1, SIT1, DPP7, HLA-E, CXCL5, PURB, ALOX5, LCP2, DOCK10, ADGRE2, MSN, SKAP1, KIF11, PIM2, GTSE1, TRAF3IP2, SRGN, LST1, ZAP70, CCL19, PTGDR, HSPA2, PFKFB3, CYP27B1, ARHGAP45, CD3G, AIM2, TM7SF3, BIRC3, FOS, CD300A, SLAMF7, PIK3CA, CNTFR, CASP4, CST7, ST14, MNDA, NCR1, ETS1, SAMHD1, RNF213, RAC1, CCR10, RPL4, GPC4, CD22, IRF1, IL18R1, LIPA

Column: Table_1.xlsx-S2-Unnamed_49
Caption: low-risk group ( Figure 6H ). Detailed results of GSVA were listed in the **Data Files S8**  Results of GSVA for high and low-risk groups  Click here for additional data file
Genes (57): ITGAX, PRKCB, SSU72, CTLA4, IRF8, PITX1, NOD2, TPM1, PIK3IP1, TLR2, CRHR1, TNFRSF10C, CCL2, PIK3CB, PVRIG, RSAD2, HVCN1, ALOX5, SIT1, CD40, GPR174, TXK, ROBO1, MAP4K1, CD244, PTGER2, TPD52, RNF144A, LY96, DPYSL2, CD4, NCR3, KIF14, MS4A6A, CD53, CCL4, PIK3AP1, BCL2A1, JUN, CPVL, CELA1, GINS2, LILRB2, HSPA4, ETV7, IL15RA, DNASE1L3, ACAP1, PXN, IL2RA, PTPRC, CFHR3, RUNX1, RPL5, GPR65, ASGR2, CXCL6

Column: Table_1.xlsx-S2-Unnamed_50
Caption: low-risk group ( Figure 6H ). Detailed results of GSVA were listed in the **Data Files S8**  Results of GSVA for high and low-risk groups  Click here for additional data file
Genes (54): SSPN, IGSF6, IRAG2, TSPAN7, CD69, SAMSN1, PIK3CD, CXCL9, LAIR2, ICOS, P2RY14, DEFB106A, FLVCR2, CARD11, GPR18, CRTAM, BCL2A1, CRHR2, ROBO2, HLA-DRB1, DUSP22, TLR1, PLEKHG3, FCER1G, PLK1, DUSP14, HYLS1, CAMK4, GPR171, HSPA5, TNFRSF17, SERP2, CD7, CCL20, RPL6, KIF15, RTP4, VEGFC, CD5, MAN2B1, BACE2, NR4A3, PLAT, IL10RA, TNFRSF13B, RUNX3, RGS10, IL7R, IRF8, CLEC4A, GPR65, PML, KIR2DL4, TLR2

Column: Table_1.xlsx-S2-Unnamed_51
Caption: low-risk group ( Figure 6H ). Detailed results of GSVA were listed in the **Data Files S8**  Results of GSVA for high and low-risk groups  Click here for additional data file
Genes (53): TIMP3, SRGAP2, P2RY13, GNG7, RPL7, CD247, BCL10, MFSD1, ERCC6L, RHOC, FLVCR2, GIMAP4, LAIR2, RIPOR2, PIK3CG, RGS1, CRIM1, PSME1, DGKA, CCL5, NIBAN1, C5AR1, CCN1, CLEC2D, RENBP, CD48, PTGDS, SAMD9, KIF18B, IL4R, CLEC4A, PNLIPRP2, DUT, GFI1, HSPA6, MX2, P2RY14, MNDA, ROBO3, INPP5D, GZMA, IL10RA, DPEP2, CCND2, MAN1B1, DNAJB1, RETREG1, PENK, HAUS1, CCL21, COL8A1, NPIPB15, COPS3

Column: Table_1.xlsx-S2-Unnamed_52
Caption: low-risk group ( Figure 6H ). Detailed results of GSVA were listed in the **Data Files S8**  Results of GSVA for high and low-risk groups  Click here for additional data file
Genes (52): CCL5, BPIFC, IL16, IL12RB1, PLA2G7, CCL4, CD68, HLA-DQA1, RXFP3, PLOD2, ETV3, RBMS1, RPL7A, NCAPG2, GZMM, TXK, SAMSN1, S100A8, CLEC2D, CCR7, MALT1, AKT3, DEFA1, APOBEC3G, SAMD9L, TBX21, CCL8, TMEM74B, TIAM1, RALGPS2, PTPRC, CRLF1, KLRC4, CD22, TYR, IL4R, FCRL3, CCL22, NUP93, EGR2, BIRC3, ZAP70, MNDA, WNT8B, KIF20A, EBNA1BP2, PPBP, HSPA8, FCMR, CCND3, AHCYL2, SPIB

Column: Table_1.xlsx-S2-Unnamed_53
Caption: low-risk group ( Figure 6H ). Detailed results of GSVA were listed in the **Data Files S8**  Results of GSVA for high and low-risk groups  Click here for additional data file
Genes (54): SHISA5, CRLF2, CD3D, APOL3, CD1D, MS4A4A, CD40, PTGIR, EEF1E1, AQP9, CD6, HLA-DOB, ERLEC1, NCR3, THBD, ZAP70, RPL8, CCL13, PIP, SPI1, ADGRE2, NIPSNAP3B, SNRPE, SAA4, SYK, HSP90AA1, PTPRCAP, STAT1, CD5, RASGRP1, MMP12, TNFSF8, IDO1, CD86, IL10RA, FASLG, DEFA3, IL18RAP, CEP55, KIF2C, FCGR2B, CD3G, XCR1, AKT1, PLCG2, MMD, GZMB, FCRL5, CD37, IGFBP3, CCL23, IL23A, TRIB2, CHUK

Column: Table_1.xlsx-S2-Unnamed_54
Caption: low-risk group ( Figure 6H ). Detailed results of GSVA were listed in the **Data Files S8**  Results of GSVA for high and low-risk groups  Click here for additional data file
Genes (54): IL7R, SLAMF8, BPIFB6, SIRPG, SELL, CLEC2D, IKBKB, FCMR, CHI3L2, FANCI, FCER2, PLAAT4, RHOA, CRLF3, CCL24, ITGA6, KIF4A, GPR65, TNFRSF17, HSP90AB1, MS4A3, SP140, SIGLEC1, DEFA5, LCP2, TGOLN2, PSMB8, AKT2, RPL9, PRF1, ZFP36L2, MECOM, NSG1, RALGPS2, CD38, GASK1A, CCL2, IFITM1, HAVCR1, EIF4EBP1, EOMES, CD37, NCR3, IKZF1, PSG2, SIT1, PLEKHF1, CD2, OSBPL3, CD1E, MS4A7, MYB, CCL18, POLD4

Column: Table_1.xlsx-S2-Unnamed_55
Caption: low-risk group ( Figure 6H ). Detailed results of GSVA were listed in the **Data Files S8**  Results of GSVA for high and low-risk groups  Click here for additional data file
Genes (51): MSR1, CSF1R, SLC2A6, PGGHG, EIF4G1, CCL8, C3AR1, SNX2, LILRA2, TSPAN33, IKBKG, EPHB4, SPOCK2, PBXIP1, HJURP, SIT1, PLA2G7, DEFB1, BACH2, CD2, SP110, CD96, CD28, TGFBR1, P2RX1, RASGRP3, CD8A, RPLP0, RAB43, IGSF6, GSK3B, IL4R, CCL19, SELENBP1, VAT1, ICAM1, CXCR6, CCL25, GZMK, LAT, MAP4K1, IL12RB2, SATB1, CENPN, LEAP2, MAD2L1, IFIT5, ITGAL, KLRC3, TBX21, TGFB2

Column: Table_1.xlsx-S2-Unnamed_56
Caption: low-risk group ( Figure 6H ). Detailed results of GSVA were listed in the **Data Files S8**  Results of GSVA for high and low-risk groups  Click here for additional data file
Genes (53): MMP25, MYO1F, INPP5D, CDK20, MXD1, TBX21, CSF2RA, TSPAN2, PTPRC, QPCT, C11orf24, CLEC2D, RUNX3, SPOCK2, CCL26, CYP27A1, STAT1, PSG2, NFKB1, CD27, EMP2, CD7, CXCL11, IFNA1, EPHX1, PXN, SKAP1, CLEC7A, MCM10, SFTPD, NCR3, HK3, SLAMF1, CXCR3, HLA-DRA, SNX10, PLCG1, CD6, DEFB103A, PARP1, CD180, SELL, THBS1, ADGRE2, CD3D, ITK, RPLP2, PASK, GZMK, GPR183, TES, MMP1, ITGB2

Column: Table_1.xlsx-S2-Unnamed_57
Caption: low-risk group ( Figure 6H ). Detailed results of GSVA were listed in the **Data Files S8**  Results of GSVA for high and low-risk groups  Click here for additional data file
Genes (52): CXCL9, CST7, DEFB104A, GLIPR1, GGH, BTN3A2, IL18R1, PAK1, RNASE6, SELL, GPR65, PLCG2, CD96, NCKAP1L, ICAM1, NOD2, FCGR3A, TEC, CXCL10, DEPDC1, ENO1, PEA15, CD38, CD40, AIF1, GPR183, HSD17B11, SMC6, STAT2, BCL11B, NPIPB15, RELA, KLRG1, RPS10, CSF2RB, DHRS11, HK3, CD3E, HLA-DPB1, TLR2, PTGER2, IFNA2, APOL3, SIT1, SH3KBP1, ICOS, CD22, MCM2, LCN9, KLHL6, CCL27, LILRB2

Column: Table_1.xlsx-S2-Unnamed_58
Caption: low-risk group ( Figure 6H ). Detailed results of GSVA were listed in the **Data Files S8**  Results of GSVA for high and low-risk groups  Click here for additional data file
Genes (48): ATP8B4, EGR2, AMPD3, NFKBIA, BPIFB2, SMAD3, ADGRG3, RGS1, LAMP3, TAP1, CTLA4, PLA2G7, CNR2, CCR5, SAMSN1, KLRD1, HCLS1, UGT2B17, CD72, SMOX, RPS11, HUNK, NPL, CD4, CR2, EPHB1, FIRRM, PTPRCAP, CCL28, CD3G, IL33R, PFKP, CSF3R, MTA1, HLA-DPA1, PRKCQ, TEC, KLRB1, MCM4, SLAMF1, PVRIG, CD69, RASGRP2, SH3BP2, IFNA4, MSC, IFITM1, GMFG

Column: Table_1.xlsx-S2-Unnamed_59
Caption: low-risk group ( Figure 6H ). Detailed results of GSVA were listed in the **Data Files S8**  Results of GSVA for high and low-risk groups  Click here for additional data file
Genes (50): CX3CR1, COL5A3, RTP4, NR1H3, TRIB2, CD247, FARSA, MCM6, EGR2, HLA-DOA, TNFRSF1B, NCF2, NFKBIB, TCN1, TBX21, ZIC2, CST7, LCP1, CCL3, ADAM28, IL6, F10, PTGIR, PRKCI, IRF8, SLC7A7, CD72, MNDA, TRAFD1, PIK3CA, CCL4L1, PTPN6, HLA-DOB, PTGDS, CENPN, MYO1F, ADAMDEC1, IFNGR2, PASK, LYAR, HPSE, FLT3LG, IGH, EDN1, IL1B, RPS13, PBXIP1, SECTM1, THBS2, IFNA5

Column: Table_1.xlsx-S2-Unnamed_60
Caption: low-risk group ( Figure 6H ). Detailed results of GSVA were listed in the **Data Files S8**  Results of GSVA for high and low-risk groups  Click here for additional data file
Genes (51): PRKCA, SLC2A5, GPR18, IL1B, FRMD4A, PLA2G7, RGS1, CTSS, CCR2, SKAP1, SH2D1A, MELK, LILRB3, LYN, TC2N, CCL18, IGL, IFNA6, CCL1, PTGER2, CD6, CISH, LY86, CXCR3, CCL3L1, BAG1, RPS14, SLC35B3, TSPAN31, PBXIP1, APOBEC3A, TRIM21, NFKBIE, PIK3CB, CLEC7A, ARHGAP15, CRTAM, F3, PBK, TMSB4X, CST7, LAT, MSC, EDN2, APOBEC3G, EIF2AK1, NPL, HLA-DMB, MMP17, TFPI2, ALPL

Column: Table_1.xlsx-S2-Unnamed_61
Caption: low-risk group ( Figure 6H ). Detailed results of GSVA were listed in the **Data Files S8**  Results of GSVA for high and low-risk groups  Click here for additional data file
Genes (45): HLA-DMA, SAMSN1, PIK3CD, CD28, IL21, PLXDC1, TBXAS1, GPR65, MAP4K1, TFEC, TAP1, SLC2A1, CD1B, MKI67, UBASH3A, IFNA7, CEACAM3, NR4A3, KLRK1, PRSS1, CXCR4, EDN3, PCCA, IL4R, SRSF2, FCGRT, CD59, KIF15, RPS15, CENPW, FCGR2B, TRAF3IP3, HDC, FABP3, CD7, TRIM22, SOCS1, TNFRSF4, ADGRE2, MPP1, TLR8, CORO1A, PIK3IP1, PGLYRP1, PLEKHO2
